Source: Rummagene, which extracts columns of genes from supplementary tables. Genes are given as human symbols even where the study used another organism, and not in the table's order.

Genes (7): KRT19, KRT18, KRT17, KRT80, KRT8, KRT32, KRT16
Column: main.nxml-Table_1-KRT_gene

Paper: PMC12593213
